Source: Rummagene, which extracts columns of genes from supplementary tables. Genes are given as human symbols even where the study used another organism, and not in the table's order.

Genes (45): HSPA1L, SLIT1, CXCL1, MCHR2, IFNE, SEMA6C, PTH1R, ULBP1, NOX5, RBP7, IL17A, ROBO3, ADCYAP1R1, NGF, SCTR, CXCL14, EREG, BMP5, UCN3, CRIPTO, OXTR, FABP4, GH1, NGFR, UCN, NRG3, ORM1, SCT, NFATC1, STC2, AVPR2, NRG1, IL7, CRLF1, RORC, SEMA3E, JAG2, CD1C, ULBP2, PLXNB3, LEP, SLC11A1, C8G, FLT4, XCL1
Column: CNR2-6-e1712.nxml--Genes
Caption: tumor samples and normal samples were identified in the TCGA colon adenocarcinoma cohort (Figure **1**)  The results of univariate Cox regression analysis between the expression of 46 candidate immune‐related genes and OS for colon adenocarcinomasHSPA1AUCNPTH1RMCHR2NGFLEPPLXNB3TDGF1NOX5IFNESCTRCRLF1RORCSEMA6CGH1C8GSLC11A1NRG1OXTRULBP2IL17ASTC2SLIT1JAG2BMP5NFATC1XCL1FABP4SCTEREGRBP7IL7AVPR2ULBP1UCN3ROBO3FLT4ORM1CXCL14CD1CCXCL1SEMA3EADCYAP1R1HSPA1LNGFRNRG3

Paper: PMC9939989
